Paper: PMC11173284
Gene lists read by software from the paper's tables and supplementary files (Rummagene). Names were converted to human gene symbols, whatever the organism studied; row order is not kept.

Column: ijms-25-05970.nxml-Table_1-Key_Target_s
Genes (10): GRIA1, MMP9, APP, BDNF, SIRT1, GSK3B, NFKB1, ADAM10, GRIA2, BACE1
